Gene lists read by software from the paper's tables and supplementary files (Rummagene). Names were converted to human gene symbols, whatever the organism studied; row order is not kept.

Genes (6): MMP2, MMP3, MMP7, MMP8, MMP9, TIMP1
Column: v1.xml-Table_1-MMP_TIMP_Variables; v1.xml-TABLE_2-Unnamed_0; v1.xml-Table_4-CLDA_Variables; v1.xml-Table_5-CLDA_Variables

Paper: PMC2860383
